Paper: PMC13673058
Gene lists read by software from the paper's tables and supplementary files (Rummagene). Names were converted to human gene symbols, whatever the organism studied; row order is not kept.

Column: ADVS-9999-e77808-s005.xlsx-up_MA_vs_NC-Unnamed_14
Genes (26): TBCD, GDI2, POLD1, PPP1R13B, CREBBP, RPTOR, RBPMS, DYRK1A, CAMSAP1, USP25, ATP9B, KIF20B, MTREX, PARP12, MID2, MAGI1, MED13L, ATP9A, SLAIN1, FOCAD, ZNF516, FRAS1, PEX13, ITPKC, ZNF608, ARID1A

Column: ADVS-9999-e77808-s005.xlsx-down_MA_vs_NC-Unnamed_14
Genes (18): BANP, RNF169, FGFR1, ABCC1, PPP6R2, PLEKHM2, PLXNA2, METTL3, NBAS, ZBTB46, NOX4, ERBB2, SMO, HAUS4, WSCD1, TACC1, CLEC16A, RUSC2
